Source: Rummagene, which extracts columns of genes from supplementary tables. Genes are given as human symbols even where the study used another organism, and not in the table's order.

Genes (7): SMARCA5 TAF1L PALM2AKAP2 EMSY GATAD2A TFCP2L1 ANKHD1
Column: supp_gad.337287.120_Supplementary_Table_S4.xlsx-log2Transf_NO_Neg_CrapomeFilter-Alternative_gene
Caption: Supplemental Material

Genes (216): TNRC6B TPX2 CSTF2 UBAP2 FUBP3 LUZP1 SUGP1 SIPA1L3 ACIN1 AHCTF1 NUP62 EIF5 CEP44 MRE11 PNN AFDN KIAA1217 RANGAP1 ZC3H4 RGPD3 NUP153 IK ARHGAP9 SRP54 SART1 MAP4K4 MPRIP ARID1A CKAP5 XRN1 SHROOM2 POT1 ARHGEF17 SYNJ2 KANK2 IGF2BP3 SYNPO WDR43 TOX4 PPP1R12A NFRKB ERC1 TRIM25 ZCCHC8 TAF1 GPATCH1 PHLDB1 ARHGAP21 FXR1 AMOTL1 TFIP11 ERC2 KTN1 YLPM1 PEAK1 SNX9 TFCP2 CNOT12 CHAMP1 JUN EIF5B MAP4 TJP1 SEPTIN9 YEATS2 PSPC1 NCOA6 BRD4 EPB41L3 ALMS1 DIDO1 EIF2A RANBP2 DNMBP ZYX ZHX3 WAPL PPP1R18 ZC3H11A TFE3 RAPH1 MKI67 SQSTM1 TASOR JCAD RBM27 SRRM1 PRRC2A ADAR ATXN2 UACA CSTF2T ZBTB33 CORO1B CRIP2 CHMP2B TP53BP1 RAI14 TPR CSDE1 PPP1R9B HAUS6 MFAP1 CCSER2 CALD1 CTTN SYNJ1 NUP88 LIMCH1 ANLN NUFIP2 PHLDB2 PML G3BP2 UTRN PPP1R10 NFAT5 HDLBP PDLIM5 HCFC1 CTNND1 DNAJB1 ZC3H15 NCOR2 ZNF318 TASOR2 AHNAK2 MED1 CCP110 RPL32 LMO7 NUP214 DLG5 CD2AP KIF20B CEP170 IGF2BP2 PRPF40A KIAA1671 PDLIM7 SYNM RBM17 SAP30BP SVIL EIF4G3 GOLGB1 CUX1 LARP1 EIF4ENIF1 KIDINS220 TJP2 SAP130 ACD CWC15 RBM26 TXNL1 JUNB DDX42 EMSY MAP1B CEP350 FIP1L1 SMARCE1 ZNF638 SIPA1L1 SMARCC2 RASSF8 SPEN ERBIN DBN1 RPA1 SHROOM3 ZFR LRCH1 TP53BP2 CORO1C PALLD SPECC1L LARP4 LIMA1 MAP7D3 EDC4 CHD8 PDAP1 TERF2 JMJD1C RPRD2 RRBP1 PICALM PSD3 EPS15L1 SH3KBP1 CEP152 SCRIB EP400 ASAP1 ZMYND8 IFT74 EIF4G2 PRRC2C SMARCA1 SNW1 ZNF281 DBNL ARHGEF5 TINF2 YAP1 PCM1 ASPH PALM2AKAP2 ANKRD17 MYLK AAK1 DSG2 ITPRID2 GIGYF2
Column: supp_gad.337287.120_Supplementary_Table_S4.xlsx-log2_NONeg_CrapFilter_2IP_from6-T_Gene_names
Caption: Supplemental Material

Genes (6): ANKHD1 TAF1L SMARCA5 PALM2AKAP2 EMSY TFCP2L1
Column: supp_gad.337287.120_Supplementary_Table_S4.xlsx-log2_NONeg_CrapFilter_2IP_from6-Alternative_gene
Caption: Supplemental Material

Genes (194): AAK1 EMSY RRBP1 SIPA1L1 PDAP1 TXNL1 ZCCHC8 HCFC1 TASOR PICALM YEATS2 ACIN1 NUFIP2 DIDO1 ZNF318 HDLBP EIF5 MPRIP ZYX LARP1 MRE11 SCRIB ZNF638 UBAP2 RANGAP1 CD2AP UTRN LIMCH1 SPEN ZC3H11A ANKRD17 TJP1 ASPH SMARCE1 SYNJ2 DLG5 PSPC1 CCP110 XRN1 ZHX3 AFDN NUP214 PPP1R9B TASOR2 BRD4 RPA1 GIGYF2 PDLIM7 CRIP2 RPRD2 MAP4K4 SNX9 MAP4 RANBP2 PML NCOA6 RAPH1 ACD CSTF2 CWC15 KIDINS220 EDC4 CALD1 ERC1 SYNM EPS15L1 DBN1 KTN1 DBNL CHD8 PCM1 PDLIM5 SAP130 YAP1 DNAJB1 CUX1 IFT74 SH3KBP1 NUP153 TOX4 MKI67 JUNB SVIL ARID1A TPR RGPD3 CEP350 SRP54 PALM2AKAP2 EIF2A TAF1 CEP170 SUGP1 ITPRID2 CORO1C AHCTF1 PPP1R10 PPP1R18 ALMS1 CNOT12 TERF2 KIAA1671 ZC3H4 ZFR EPB41L3 RBM27 ANLN ERBIN IGF2BP3 ARHGAP9 SAP30BP TP53BP1 KANK2 IK TINF2 TPX2 NUP62 ERC2 DNMBP CORO1B CHAMP1 MAP1B MAP7D3 LARP4 MFAP1 SYNPO SPECC1L UACA WAPL PNN PRPF40A CSDE1 PPP1R12A SNW1 ARHGEF17 NCOR2 YLPM1 EIF5B TNRC6B CKAP5 PSD3 CHMP2B ARHGEF5 DSG2 SYNJ1 DDX42 FIP1L1 KIF20B PALLD TJP2 SHROOM2 TP53BP2 PRRC2C SEPTIN9 LUZP1 HAUS6 SQSTM1 RAI14 ATXN2 LIMA1 SMARCC2 WDR43 CCSER2 GOLGB1 JMJD1C TFCP2 RBM17 PEAK1 IGF2BP2 KIAA1217 AMOTL1 ADAR JCAD NFRKB PHLDB1 ASAP1 CEP44 EIF4G3 GPATCH1 ZMYND8 CTTN CEP152 NFAT5 LMO7 SRRM1 ARHGAP21 POT1 RASSF8 AHNAK2 EIF4G2 SART1 ZBTB33 MYLK LRCH1
Column: supp_gad.337287.120_Supplementary_Table_S4.xlsx-log2_NONeg_CrapFilter_2IP_each-T_Gene_names
Caption: Supplemental Material

Genes (5): ANKHD1 EMSY TFCP2L1 TAF1L PALM2AKAP2
Column: supp_gad.337287.120_Supplementary_Table_S4.xlsx-log2_NONeg_CrapFilter_2IP_each-Alternative_gene
Caption: Supplemental Material

Genes (7): SAP30BP CSTF2 ZHX3 NUP153 NCOR2 ARID1A BRD4
Column: supp_gad.337287.120_Supplementary_Table_S4.xlsx-log2_NONeg_CrapFilter_2IP_each-All_Ips_enriched
Caption: Supplemental Material

Genes (28): WAPL SAP130 ZHX3 DBNL ASPH ZFR NUP62 NCOR2 BRD4 EMSY CWC15 PRPF40A CRIP2 CHMP2B PHLDB1 SAP30BP SEPTIN9 MKI67 ARID1A NUP153 NFRKB RBM27 SPEN SRP54 CSTF2 PDLIM7 TXNL1 DDX42
Column: supp_gad.337287.120_Supplementary_Table_S4.xlsx-log2_NONeg_CrapFilter_2IP_each-Either_of_2_Ips_are_enriched_50_in_dOB
Caption: Supplemental Material

Genes (23): PHLDB1 TP53BP1 CSTF2 NCOR2 ASPH GPATCH1 PDLIM7 ARID1A TXNL1 YEATS2 NUP153 HCFC1 RBM27 CWC15 BRD4 SRRM1 SEPTIN9 ZHX3 CUX1 NCOA6 SAP30BP NUP62 TPR
Column: supp_gad.337287.120_Supplementary_Table_S4.xlsx-log2_NONeg_CrapFilter_2IP_each-Unnamed_30
Caption: Supplemental Material

Genes (28): GPATCH1 NCOA6 WAPL EMSY NFRKB CHMP2B CUX1 YEATS2 SAP30BP MKI67 ZHX3 DBNL NCOR2 ZFR CRIP2 ARID1A SRP54 NUP153 SPEN PRPF40A DDX42 SAP130 CSTF2 TPR HCFC1 SRRM1 TP53BP1 BRD4
Column: supp_gad.337287.120_Supplementary_Table_S4.xlsx-log2_NONeg_CrapFilter_2IP_each-Unnamed_31
Caption: Supplemental Material

Genes (27): TPR YEATS2 CWC15 SRP54 CUX1 DBNL NCOR2 NUP153 CRIP2 TP53BP1 ASPH CHMP2B CSTF2 PHLDB1 GPATCH1 MKI67 EMSY RBM27 HCFC1 DDX42 NUP62 NCOA6 PRPF40A PDLIM7 SEPTIN9 NFRKB BRD4
Column: supp_gad.337287.120_Supplementary_Table_S4.xlsx-log2_NONeg_CrapFilter_2IP_each-Unnamed_33
Caption: Supplemental Material

Genes (7): CHD1 IL33 ERMARD TLR5 COLEC12 MYOF SLC9A5
Column: supp_gad.337287.120_Supplementary_Table_S2.xlsx-BF_Comparison_HT1080_Replicates-genes_removed_because_not_commong_across_all
Caption: Supplemental Material

Paper: PMC7706707 (part 3 of 3)
